Paper: PMC11953479
Gene lists read by software from the paper's tables and supplementary files (Rummagene). Names were converted to human gene symbols, whatever the organism studied; row order is not kept.

Column: 41698_2025_854_MOESM2_ESM.xlsx-2_Tumor_clone_CCFs-Clone; 41698_2025_854_MOESM2_ESM.xlsx-7_Clone-level_cfDNA_detection-Clone_ID
Genes (12): BBS9, C12orf57, C2, C3, C4A, C5, C6, C7, C9, PLAC8, SUPT20H, TBL1XR1

Column: 41698_2025_854_MOESM2_ESM.xlsx-5_DNA_alterations_overlapping-Gene
Genes (21): AR, BOLA3, CALM2, CNTNAP2, CRAT, DCTN1, EIF2B1, ELK4, EPAS1, GXYLT2, MOB1A, MTHFD2, PREPL, REG1A, RHOQ, ROBO1, TCTN2, TLX2, TRPM4, TTC7A, WDR54
